Paper: PMC5776778
Source: Rummagene, which extracts columns of genes from supplementary tables. Genes are given as human symbols even where the study used another organism, and not in the table's order.

Column: 12958_2017_319_MOESM7_ESM.docx-0-Official_symbol_1
Caption: mRNA-seq generated 1,**7**  Top 25 up-regulated and down-regulated mRNAs in ectopic endometria compared with paired eutopic endometria in ovarian endometriosis. (DOCX 15 kb)
Genes (18): B4GALNT2 BARX2 CRISP3 CWH43 FUT9 FXYD4 GAST MMP26 MUC15 PLA2G4E PLA2G4F PSG9 SCGB1D2 SCGB1D4 SCGB2A2 SLC25A48 SLC5A1 SYT13
